Gene lists read by software from the paper's tables and supplementary files (Rummagene). Names were converted to human gene symbols, whatever the organism studied; row order is not kept.

Genes (9): C3, C5, SUPT20H, C2, C7, C9, C6, C12orf57, C4A
Column: SC-015-D4SC02767A-s001.pdf-2-Atom_1

Genes (8): C6, C4A, C12orf57, C3, C7, SUPT20H, C9, C5
Column: SC-015-D4SC02767A-s001.pdf-2-Unnamed_0

Genes (7): C4A, C3, C12orf57, C5, C7, C2, C6
Column: SC-015-D4SC02767A-s001.pdf-3-Atom

Genes (10): C9, C5, PLAC8, C4A, C2, C7, C12orf57, SUPT20H, C3, C6
Column: SC-015-D4SC02767A-s001.pdf-5-Atom

Genes (10): C7, C12orf57, C5, TBL1XR1, C4A, SUPT20H, C6, PLAC8, C9, BBS9
Column: SC-015-D4SC02767A-s001.pdf-8-Atom_1

Genes (7): C5, C4A, C3, C9, C12orf57, C7, C2
Column: SC-015-D4SC02767A-s001.pdf-8-Unnamed_0

Genes (7): C4A, C3, C7, C5, TBL1XR1, SUPT20H, C9
Column: SC-015-D4SC02767A-s001.pdf-9-Unnamed_1

Genes (10): C3, C5, BBS9, C6, C4A, C12orf57, C9, PLAC8, SUPT20H, TBL1XR1
Column: SC-015-D4SC02767A-s001.pdf-10-Atom

Genes (8): C2, C7, PLAC8, C6, SUPT20H, C5, BBS9, C4A
Column: SC-015-D4SC02767A-s001.pdf-10-Atom_1

Genes (10): C9, C2, TBL1XR1, PLAC8, C6, C7, C3, BBS9, SUPT20H, C5
Column: SC-015-D4SC02767A-s001.pdf-10-Atom_2

Genes (10): C12orf57, C6, C3, TBL1XR1, PLAC8, C2, C7, C9, C4A, BBS9
Column: SC-015-D4SC02767A-s001.pdf-10-Atom_3

Genes (5): C4A, C2, C3, C6, C5
Column: SC-015-D4SC02767A-s001.pdf-12-Atom; SC-015-D4SC02767A-s001.pdf-17-Atom_1

Genes (9): C9, C5, C6, BBS9, C7, C12orf57, PLAC8, TBL1XR1, SUPT20H
Column: SC-015-D4SC02767A-s001.pdf-15-Unnamed_0

Genes (5): C4A, C5, C3, C7, C2
Column: SC-015-D4SC02767A-s001.pdf-15-Unnamed_1

Genes (7): C7, C9, C3, C5, C4A, C2, C6
Column: SC-015-D4SC02767A-s001.pdf-17-Atom

Genes (7): SUPT20H, C7, C5, C6, C4A, C2, C3
Column: SC-015-D4SC02767A-s001.pdf-17-Atom_2

Genes (9): C6, C12orf57, C5, C9, SUPT20H, TBL1XR1, C7, C3, C4A
Column: SC-015-D4SC02767A-s001.pdf-17-Atom_3

Paper: PMC11253158
